Paper: PMC8490642
Gene lists read by software from the paper's tables and supplementary files (Rummagene). Names were converted to human gene symbols, whatever the organism studied; row order is not kept.

Column: Table1.XLSX-Sheet1-AKT1
Caption: Click here for additional data file
Genes (101): MAPK9, MAP2K1, MAP2K7, TICAM1, IFNA1, TLR7, IRAK1, MAP3K7, MAP2K6, IFNA5, IKBKE, TLR3, MAPK11, FADD, RAC1, STAT1, TLR2, MAPK12, CCL5, PIK3R1, CCL3, TOLLIP, RELA, TAB1, AKT2, IFNA4, IL1B, SPP1, TLR5, PIK3R3, TLR6, TRAF6, IL12A, PIK3CG, MAP3K8, IKBKG, IFNA7, TLR9, PIK3CB, IL6, NFKBIA, TLR4, MAP2K3, CD86, IFNA14, IRF5, IFNA8, MAP2K2, LY96, IFNA17, LBP, IKBKB, CD40, TNF, JUN, TICAM2, TBK1, TRAF3, IL12B, AKT3, IFNA2, PIK3R2, CTSK, IFNAR1, CD14, TLR8, RIPK1, MAPK1, MAPK8, MAPK14, CASP8, MAPK13, PIK3CD, CXCL10, CD80, PIK3CA, TAB2, TIRAP, IFNA13, CCL4, IFNB1, TLR1, CXCL11, IFNA16, IRAK4, IRF7, CHUK, IRF3, IFNAR2, CXCL9, MAPK3, IFNA21, CXCL8, IFNA10, NFKB1, PIK3R5, MYD88, MAPK10, MAP2K4, FOS, IFNA6

Column: fmolb-08-729789.nxml--Gene
Caption: associations between HCC-specific TLRs and survival outcomes of HCC in the TCGA cohort. In **Table 2**  Univariate Cox regression analyses for prognosis-related HCC-specific TLRs in the TCGA cohortMAP2K2IRAK1MAPK3IRF3RAC1IRF5RELATRAF3FADDCASP8MAPK12MAP3K7PIK3CBIKBKEMAPK1IFNAR2TBK1SPP1LY96TLR2
Genes (28): IRF3, IRAK4, TAB1, IKBKE, FOS, TLR4, RELA, MAP3K7, RAC1, IKBKB, PIK3CB, CASP8, MAPK12, TIRAP, IRF5, PIK3R3, MAPK11, MAPK1, IKBKG, MAP2K7, PIK3R2, FADD, MAP2K2, MAPK9, CD14, TRAF3, IRAK1, MAPK3

Column: fmolb-08-729789.nxml--Genes
Genes (28): MAP2K6, CXCL10, IL1B, MAP3K8, TLR2, CXCL11, AKT2, MAPK13, MAP2K1, TLR3, CTSK, JUN, MAPK14, TBK1, RIPK1, TOLLIP, STAT1, SPP1, IL6, TICAM1, CHUK, MYD88, MAP2K3, LY96, MAPK8, TLR5, CCL4, PIK3CA

Column: fmolb-08-729789.nxml--TLRs
Genes (20): MAPK3, RELA, LY96, MAPK12, MAP3K7, TBK1, TLR2, IRAK1, TRAF3, CASP8, IKBKE, RAC1, MAP2K2, IRF5, IFNAR2, IRF3, PIK3CB, FADD, SPP1, MAPK1
